Gene lists read by software from the paper's tables and supplementary files (Rummagene). Names were converted to human gene symbols, whatever the organism studied; row order is not kept.

Genes (18): ACTB, AEBP1, AIM2, CASP1, CCL2, CCR2, COL1A1, COL1A2, ICAM1, MMP13, MMP2, NLRP3, PYCARD, TIMP1, TLR4, TLR9, TNF, VCAM1
Column: nihpp-2023.05.19.540989v1.pdf-0-Gene

Paper: PMC10245692
